Source: Rummagene, which extracts columns of genes from supplementary tables. Genes are given as human symbols even where the study used another organism, and not in the table's order.

Genes (5): KDM4B, KDM4C, KDM4D, KDM6B, KDM8
Column: fimmu-13-881396.nxml--Gene
Caption: mechanism and target therapies of JMJD protein family in inflammatory tumor were summarized in **Table 1**  The mechanism and target therapies of JMJD protein family in inflammatory tumorJMJD2BJMJD2CJMJD2DJMJD3JMJD5/

Paper: PMC9090529
